Paper: PMC9701655
Gene lists read by software from the paper's tables and supplementary files (Rummagene). Names were converted to human gene symbols, whatever the organism studied; row order is not kept.

Column: 247_2022_Article_5408.nxml--Gene
Caption: PI3K-AKT-mTOR pathway, including PIK3CA overgrowth spectrum, PTEN hamartoma syndrome and AKT related syndromes (Table **1**)  Selected syndromes with central nervous system overgrowthPIK3CAPTENAKT1NSD1EZH211p15.5
Genes (5): AKT1, PTEN, NSD1, PIK3CA, EZH2
